Gene lists read by software from the paper's tables and supplementary files (Rummagene). Names were converted to human gene symbols, whatever the organism studied; row order is not kept.

Genes (10): PPARG, IGF1, ALB, CASP3, EGFR, ESR1, SRC, HSP90AA1, GSK3B, HSP90AB1
Column: mmr-30-06-13356.nxml-Table_III-Target_name

Paper: PMC11529172
